Paper: PMC8958472
Source: Rummagene, which extracts columns of genes from supplementary tables. Genes are given as human symbols even where the study used another organism, and not in the table's order.

Column: mmc1.doc-1-Table_S2_Primer_sequences_1
Caption: Multimedia component 1
Genes (10): ACAN CEBPA COL1A1 COL2A1 COL3A1 GAPDH MSTN PPARG SOX9 TNMD
